Paper: PMC8205261
Gene lists read by software from the paper's tables and supplementary files (Rummagene). Names were converted to human gene symbols, whatever the organism studied; row order is not kept.

Column: mmc2.xlsx-sTable2-Gene
Caption: Supplemental Table S1
Genes (1965): NCKAP1L RNASE3 NACA IL36RN FMOD KCNAB2 NDUFA8 SFPQ GBA1 CETN2 GYG1 HNRNPH1 ARPC5L TMEM33 RPS16 MMP10 SPINT1 ECM1 NFKB1 RPS9 PFKL NDUFA10 PITPNA ATM AKR1A1 SELENOP NSFL1C CMAS CSNK1A1 ANXA6 DDB1 EIF4A1 MAP1S SLC4A1 ELOB GM2A RAB1A STT3B FAH STEAP4 DUSP3 ATP5F1C ANG F11R PLA2G2A SIAE DECR1 ALDH9A1 GNB4 ANKRD22 MAPK3 CLCA4 DOCK2 ANXA8 PRKCSH LPCAT2 AGPS PAM LMAN1 VIM SRI TXNDC17 PYGL ERP29 ACADM HSP90AB1 ADGRG6 JCHAIN OLFM4 ECHS1 IDI1 ENPP2 TGM1 IGFALS SEC24C VDAC3 RAB5B ALDH2 GNA11 TMEM43 HSPE1 KRT7 VSNL1 PRPSAP1 RRBP1 OGDH CLPTM1 S100P RPL7 HM13 PEAK3 IL1RN SKAP2 CPB2 SARS1 CAB39 SYNCRIP NUTF2 AHCY AHNAK2 PGRMC2 UGGT1 ALPL KRT13 B2M DDX1 IGF2R RAB35 CAPZA2 PPA1 TOM1 PKM SNX2 LXN CCAR2 PLXDC2 KRT5 BANF1 LMO7 GLO1 KRT36 SAA1 ARF6 NCF4 CPN2 SUGT1 PKP3 ATP5F1A EIF2S1 PSMC6 CDH1 SCPEP1 ASL SAR1A NAPRT GP2 ISG20 PFKM MUC13 C1QB CYSRT1 UFL1 RAB14 ALDH4A1 GMFG PSMB3 VPS35 AGT ACLY KRT4 IMMT YWHAQ SPTA1 VSIG8 NSDHL ITGAX DSP SRP9 CNDP2 HBD MAP2K1 LAMP1 MUC5B EFHD2 SLK CD59 ACTN3 CSNK2B KRT6B DLST KLK11 LAMTOR3 SERPINA3 CFHR1 F11 EIF2AK2 RPS13 BIN2 HOPX GSTP1 TPM1 APOC1 LMNA CTSS TMED7 CFL1 FBLN5 RPL23 BCAP31 PPCS IARS2 ARHGDIB AMBP SCGB1D1 KRT31 GALNT4 UGP2 CMPK2 PCK2 HSPB8 USP9X PLTP PSMD11 SRP14 BASP1 PDIA3 TSTD1 CDC50A EIF2S2 OLA1 PDCD6 SEPTIN8 TRIM28 RPS14 ORM1 RPL13A FKBP4 ALDH1A1 CLEC3B VDAC2 EEF1G SERBP1 MYH1 CTSG ETFA XPNPEP1 GALNT3 HP1BP3 GRHPR DNAJC3 CCT6A PRKDC GRK6 DNM2 ECI1 KPRP EIF4G1 ABRACL SYPL1 SH3GL1 CAMK2D FN1 SNRPA DAD1 CCT2 GSN DCXR TTLL12 CHAD TM9SF4 LACRT RSPH9 PLSCR1 ALOX5 TNC ANXA9 LANCL1 GCLC SELENBP1 TSN S100A8 TMPRSS11B NUDT5 TMC4 ACTBL2 CPNE1 MAP2K3 SDCBP2 EIF3A PML IFIT2 RAC1 ITGAM PPP1CB LBP RPL31 CNOT12 OXSR1 TIMP2 PSMC1 GSR CAST TM9SF3 ACO1 MDH1 PFKFB2 WASF2 CAPN5 TUFT1 BPIFB2 CFAP20 RPS5 LGALS3BP EPS8L2 OXCT1 TLN1 PDCD10 FCAR PTPN6 HSPA9 ATP6V1H TGOLN2 KHSRP APOA2 CTSB ACSL3 SDR16C5 RAB5C PRCP MIA TMPRSS11D MX1 AP3D1 CTSZ TSNAX SPTLC1 PSAT1 RPS6KA1 GOT2 CLU UQCRH PCBP1 CIB1 LYPLA2 KRT16 PRDX2 NCF1 COPS4 MAN1A1 ATP5PD CHIT1 PPIA SKP1 PGK1 PACRG FLOT2 FTL MFGE8 DHRS9 DMBT1 PRR27 RPL27A GNS IL6ST PTPN1 GNB2 SELL DSG3 NUCB2 CAPZA1 ANXA3 SEPTIN5 YARS1 SBSN CFP ABI1 AP2A1 PTPRC SLC25A3 CYC1 MVD OSBP ADD3 TRIP10 APMAP AP3B1 MEMO1 CXCL6 PAICS ERO1A FLG2 BST2 WDR1 MGLL TMSB10 RAB5A SERPIND1 ATP5MG NAGK ADH7 GAPDH RAB2A THEMIS2 CRYM APAF1 DEK PTPRJ RALA USP7 TECR C1QC BST1 BDH1 CFB CPN1 SPATA18 CKM CAT ALAD ADSS2 RER1 ATP5PF LYPD3 PITPNB TOP2B TMEM109 SUCLG2 ASAH1 PZP LYZ STAT6 TMED2 ELAVL1 SLC25A5 FURIN ACOT13 BTD FERMT3 GFUS SUN2 CYP4F3 GIMAP4 SH3BGRL FASN SERPINA7 IMPA1 SERPINB13 NBEAL2 CES1 ADSL HDLBP SYK RPL15 RPS3 VNN1 GBE1 PACSIN2 RPL24 SLC2A1 SAA4 PTGR1 PCBD1 PSMD6 WFDC2 FCER1G LAMC1 TBCB ITIH1 COL1A1 PGRMC1 HNRNPH3 PRKAA1 RPL10 CAPNS1 H1-5 COL6A2 STX7 HIBCH TMED10 UQCRB GANAB KRT85 LAP3 SPTBN2 PVR HNRNPD ACAA1 CHI3L1 NARS1 C4BPA KRT18 CA6 SNU13 PIP ATP6V0A1 SAMHD1 KRAS KRT76 NDUFB10 TMCO1 ATL3 H1-4 LRPPRC HSPA2 ACOX1 RPL3 VSIG10L EIF4A2 MYO6 ACTR3 CCT5 SRSF2 F2 PRELP UCHL3 CORO7 DHCR7 COPB1 RAB27A EWSR1 AGA MMP9 XDH ARFIP1 MT-CO2 CAND1 PRXL2A PRKAR2A PRPF8 HP SEC22B ALDOA GPD2 ANXA4 ACTN4 HNRNPA3 TEKT1 JUP CHP1 VARS1 TPPP3 STAT1 SNX3 FES EPS8L1 SPINT2 ME2 GLRX PRG3 CBR1 GPRC5B MYH9 IST1 SYNGR2 SOD3 UBE2M API5 SPP1 SFN MAPK1 ANXA11 MPO DARS1 PTBP1 BSG CHI3L2 ADD1 HEBP2 PGLYRP2 CASP1 SPTB LSR ARL3 EIF3F KRT14 IFIT3 MAGT1 RPS25 QARS1 LYPLA1 ATP11B ARCN1 MUC4 LPA CYBB FLII ATRN HPX HEXB ANXA1 APOE PFKP AP1B1 NPC2 NAP1L1 VPS37B ANXA5 PLCG2 IDE PLG SPRR3 SFTPB HGFAC PSMC3 HSP90B1 DPM1 PADI1 RARS1 ABLIM1 NAP1L4 PRB2 FCN1 GIPC1 IL36G TGM3 DMKN PADI4 TARDBP SERPINF2 B4GALT1 TUBA4A PRDX3 SLC44A4 MAPK14 GAA MVK KIF5B YWHAZ SCP2 EEF2 ARRB2 DLG1 ALDH3B1 CD177 IFIT1 SSBP1 CTTN CIMAP1B CRYBG1 ACTR2 CALU EPHX1 POF1B VPS29 TMC5 PCMT1 NAGLU SND1 FAM3D NRP1 CCL28 DCD CYB5R1 DDX6 COASY BUB3 CORO1A LCN1 CD74 MVP ACAT1 CD63 F12 UBE2K MICAL1 S100A12 TPD52L2 TP53I3 DYNLL1 HNRNPUL2 C1QA ABCD3 HFE NIBAN2 UQCRC2 ESYT2 SCGB3A1 EIF3K TWF1 ACAP2 NIT1 RTRAF SDCBP CFHR5 AZU1 MARCKS CANT1 AP1G1 MAN2A1 NDUFA13 PGLS PSMD1 PLIN2 AZGP1 SERPINA10 NNT GUK1 TMX1 ARHGDIA RAN HCK CTSA NIPSNAP3A TMEM63A NAMPT BPIFB4 STOM SMCHD1 TSG101 NDUFB9 PLCD1 TGM2 LCN2 KLK12 DPM3 FAM3B OAF PSMD2 PSMA2 CD163 GCNT3 IPO5 CCT4 PARVG GNPDA1 SCIN STK4 MAP4 ARHGAP1 SOD2 TCP1 YWHAE FUCA2 RPL35A ANP32B PYCARD EIF4A3 RAP1GDS1 TWF2 GGCT CCT8 PPP2R2A DDX17 SERPINC1 LARS1 NAPA GNG2 DTYMK C3 COL6A1 YWHAH SEC23B PRSS27 EFHC1 HLA-DRA HTRA1 CALR PA2G4 C5 PDHA1 SUB1 ELMO1 NDUFA9 PITHD1 C1QBP HSDL2 DPP4 UBA2 GALNT7 ALOX15 TXNRD1 LGALS9 ATP5F1B GMDS ILK DYSF KRT23 UPP1 RETN FLOT1 CTSC PFDN2 TOP1 RPL14 CARHSP1 PEF1 STIP1 TMPRSS11E CAPN2 MYO1D MCU NDRG2 RPS3A RTN4 GNPTG MX2 IMPDH1 CAP1 QPCT STRAP RDX SEPTIN9 EIF5B HNRNPH2 CAPS RSPH1 AGR2 RPS20 PFN2 SERPINF1 ETF1 IL18 HINT1 MARCO NRBP1 RPL11 RAB32 ACADVL RBBP4 BTN1A1 PSMB6 H1-2 METAP1 AP1M1 HSPB1 RANBP1 F5 AP2B1 EVPL ICAM3 F10 CYB5A SCGB3A2 EPHA2 BPNT1 NME1 FUBP1 INPP5D RPL22 TXNL1 DNASE2 RPSA PPIB COPZ1 BICDL2 GAPVD1 SLC25A24 APOA4 FDPS ANP32A G3BP1 FABP3 DSG1 STX12 ESYT1 PHB2 PDIA4 APOB LRG1 PDLIM2 DNM1L SCFD1 RPL12 PPP1R13L CRYBG2 GNB1 C1orf116 ARL6IP5 CLTC GLTP HSPA4L VPS26A CPE BID CFD S100A11 CLINT1 TRIM25 ESD BAG3 SPCS3 PDXK PSCA C8G ARL1 KRT80 ETHE1 PDCD6IP KRT19 HNRNPA1 C4A RPL10A KRT33B MPST KLKB1 EPX YKT6 KRT78 TUBB PSMD8 MUC5AC AHSA1 LCN15 AP3M1 TCN1 BLMH ATP5PB GNAI3 MSN DBI EIF5A LTF SMR3B HSPA5 RP2 DCTN3 RAB7A GCA TFRC LDHB HSPD1 GBP1 IDH1 MYO1G NDUFV1 ASPH PPP1CA SERPINB6 UNC45A ARHGEF10L MYL1 ATIC SERPING1 ZNF185 FOLR1 EIF3D CLIC1 CD55 OTUB1 NCSTN ADGRG3 SH3GLB2 MYL2 PSMA4 EEF1B2 ERP44 PRSS57 TF DTX3L TFF1 DSC2 LSP1 PAFAH1B3 PGM2 ADRM1 SERPINB9 KARS1 AIF1L PRPF19 DDAH2 ACTN1 MYBPC1 PSMB1 NADK PSPC1 ADH5 CA1 MUC2 KRT84 KLK10 XRCC6 MYO18A PABPC1 ARAP1 SH3BGRL2 CFHR2 PHB1 FKBP5 A2M MAPRE1 ST6GALNAC1 KNG1 ENDOU CAPNS2 CCT3 GPX3 TAP1 PSMD3 FSTL1 STATH GPC4 CRYAB RUVBL1 TMX4 TES PSMD9 AGRN ATP5PO KRT6C RCN1 FNTA TFG APBB1IP OAS1 ALDH3A1 COPS3 PIN1 S100A14 DNAH5 CALML3 SERPINB5 LMNB2 TRIM21 LY6D STK24 DNAJA2 PCNA DDI2 MMAB KRT24 HAGH SAA2 AMPD3 ARHGEF1 NPM1 REEP5 PIGR VAV1 LRRC59 APOL1 MYL6 MSLN UBR4 CDA EIF3B CNDP1 HYOU1 HSD17B8 DHRS1 RAB8B IL36A COPE ILF2 HMGN2 ANP32E PSMA1 HIBADH CALML5 EIF3L LASP1 PPM1B CD9 GLUD1 G6PD ARHGAP18 PSMA6 C4BPB CKB TKT SSR1 FLNB DIAPH1 S100A9 RAB18 KRT10 PPA2 OAS2 ITGB2 DUOX1 AQP5 ACO2 DLD SPTBN1 RNASE2 GARS1 SDHA BAIAP2 FEN1 KRT1 CFI SPRR2D HEBP1 CYCS F13A1 RALY KRT2 TCIRG1 LCP2 IDH3A APOC2 SORD MYH2 C8A UQCRC1 PLA2G4B HSD17B12 TUBB6 YBX1 ADK PEA15 PLS3 NCF2 COPA CLIC3 LSM3 RPL5 SIRPA ATP5F1D ERLIN1 ATP2A2 ARPC2 COX4I1 YWHAG NIT2 GFPT1 ATG3 GMIP CGREF1 S100A16 PSMB8 TAPBP COL6A3 BPIFA2 AGL HBB FARSB TUFM CS EIF3M CNN2 PADI2 TPP1 TAGLN2 ACTL6A STAT3 NIBAN1 B3GNT7 TKFC C6orf58 VTA1 YOD1 SEC23A RPS21 MARS1 TARS1 DPYSL2 HDGF PROM1 CLIC6 RPLP1 MGST1 CD47 GSS PSMD4 SCGB2A1 APOA1 PTPA PTGDS CPPED1 HADHA ZYX NOP56 ACAA2 CHCHD3 SPRR1A ACP3 RPLP0 AK3 EMC2 LSM6 SHMT1 NONO PFN1 PMVK FRZB ATP6V1G1 SPCS2 IDH2 HMGB1 HPRT1 DLAT ORM2 GDPD3 RAB27B KPNA3 PLEKHO2 CEACAM7 ECH1 LYN C16orf89 VMO1 CEACAM5 SNX6 RAB6A ARHGAP4 ATP6V0D1 RAP2B BLVRA RUVBL2 RPS10 TNFSF13 CHID1 PEBP1 RPL36 ERH PKP1 ITIH3 RHOA TM9SF2 TGFBI KRT9 MOSPD2 EIF3I FMNL1 A1BG HSPG2 NQO1 EIF6 UBE2L6 RBM39 CST3 CEACAM6 AP2M1 PGLYRP1 ARL8B MGP GDI2 IL16 LILRA3 A2ML1 TIPE2 CTSL NOP58 ETFB RPN2 GET3 PSMC4 CSTA TTN PLBD1 SEC11A SEC13 NDUFAB1 C1RL STK10 ATP1B1 CMPK1 GNA15 F9 TXN DNAJB1 ALDOC SERPINI1 PDHB CTBS SNRPD3 SEPTIN2 LUM NPEPPS CD5L PODXL SSR4 APOM SERPINB4 PSMA7 ATP6V1B2 MYL11 SERPINB2 C1orf87 PLS1 DBNL DDX3X ATG7 PLEK HRNR FH CYBA SPINK5 AHSG TMEM40 RPLP2 CRABP2 RPS2 CUTA STRN HABP2 HSD17B10 COX6B1 TPP2 BCHE SMC1A GMPPA UPF1 ACTA1 S100A2 OS9 ANXA8L1 CEACAM1 APOBR MOGS RPS4X ITIH2 HSPA13 CAPZB SEC61B PLOD1 MLEC PON1 ALB CD14 SNRPD2 MAOA FSCN1 ARPC5 CSE1L PRSS8 LPL IVL RPL32 F13B CP RAD23B SH3BGRL3 GNA14 CXCL1 PDLIM1 EIF4G2 TFF3 RPL21 LAMP2 ZG16B EPRS1 SERPINB1 LDLRAD1 AK2 NDRG1 RTN3 CA4 CHMP4B GYS1 HNRNPF RAB8A PROS1 EIF3E ELOC SSB PSME1 GPX4 PRKACA STOML2 MNDA IMPDH2 PYGM HSPA4 EHD4 ATP5MF COPB2 GNG5 IQGAP1 ALCAM ENO1 PDLIM5 CYFIP2 ISOC1 TPT1 PPP3R1 CORO1C C8B AIMP1 ATP6V1A S100A7 KTN1 DHX15 MDK VCL IFI30 UBA6 CCT7 PLP2 SACM1L CRIP2 NANS ALOX5AP APOD ST6GAL1 PSMD10 COX7A2 TSPAN1 LGALSL PRKCD RPS6 RPL30 RPS19 IQGAP2 ACAP1 IARS1 BPIFB1 TPRG1 EIF3G KLK14 CDH5 ASS1 DPP7 FABP5 GC PHGDH SEPTIN7 RTCB HK3 CA2 DGKA UBA1 SURF4 TOR1AIP1 EVI2B GART SAMD9 HMGCS1 TALDO1 GRB2 COXFA4 MTCH2 CYRIB H6PD POR BPIFB3 UGDH BAX CST5 FAM3C EML2 NAPSA SUCLA2 PSME2 ITLN1 RPL28 CRISP3 DDAH1 HK2 ATP2A3 TMSB4X MTPN AFG3L2 CFH MAL2 TXNDC12 TMT1A NQO2 OAS3 SNRPD1 ELANE SUCLG1 IFI16 COTL1 PRDX4 UFC1 CPQ MYO1C RAP1A USP5 ERMP1 CAPN1 SCEL OPRPN DOK3 DNAJC13 S100A10 NT5C3A SF3B1 ALDH16A1 MATR3 CDC37 HNRNPL RPA3 MRC1 DDOST PRDX5 MSMB PGD PARK7 CLIP1 AK1 PSMA3 ARPC1B SDF4 HARS1 RNASET2 ISG15 HNRNPAB HEXA CAMP LGALS1 CYP2S1 PSMD14 RAB11FIP1 KRT8 AHNAK SPACA9 BRK1 IPO7 RHOG PSMB4 FETUB CBR3 HMGB2 NUCB1 DHRS7 ARF4 GPLD1 NCCRP1 CTSD PRKAR1A ATP5ME FAM120A MPDU1 ALOX12 PRR4 TIMP1 BPI FUCA1 SAR1B PSMD7 SNAP23 PLIN3 RPS18 VPS4B CANX GSTK1 CSRP1 SCGB1A1 TNPO1 PLAA HNRNPR RCC2 PAK2 KLK7 NCKAP1 PTMA PPL SERPINB3 CR1 TOMM70 PAFAH1B2 ANXA2 RPL27 ESRP1 TYMP LETM1 SLC3A2 GUSB CNN3 S100A4 C6orf132 CRLF3 RPL23A KLK1 PTX3 LSM8 HSP90AA1 DAZAP1 EEA1 HNRNPU CBX3 IGFBP2 CDC42 UCHL5 NT5E VASP UBE2L3 CSK CLTB PREP AKR1B10 GBP6 SHMT2 VWF LAMTOR1 VNN2 MYO1F RAB25 TRAP1 FLG SERPINA1 LBR CST4 ADH1C PDGFC C9 GALNT6 BPGM APOL2 STT3A MAT2B CRNN C2 ATP6V1E1 HRG AGR3 TOR1A MYH7 MUC16 DCTN2 SEC31A CORO1B RPL13 SOD1 TUBA1C MGAT1 TPM4 HK1 XRCC5 ITIH4 KRT3 EIF2S3 FGA GPX1 TST SPRR1B SDHB RNASE7 SLC44A2 IFI35 HNRNPA2B1 TRIM16 CYFIP1 PSMD12 ATP6AP2 APRT MYH14 CST6 SNX9 RPS17 EZR CPD KHDRBS1 APEH MANF WARS1 PPP1R7 CST1 RNASE4 H1-0 PSME3 RACK1 CSTB GNAS PSMA5 LGALS3 RNASE1 GNG12 PEPD DERA CUL3 PSMB2 DDX39B AIFM1 RPS23 ARPC1A ACSS2 GGH DPP3 PTGES3 HPR NDUFS3 DDX5 MLF1 RAB10 C1R THBS1 MIEN1 VDAC1 RND3 TMOD3 COX5A RARRES1 ANPEP SERPINA4 RPL17 EXOC4 GALE SERPINB8 SQSTM1 SRPRA CTSH DYNC1H1 SFRP1 TJP2 PRDX1 MTHFD1 CYB5R3 P4HB NUDT21 SRSF1 RPS29 APCS ISLR RNPEP PCOLCE TAX1BP3 UBE2I CNP SERPINB10 HSPA8 VAT1 SERPINA6 ARHGAP45 PSMB7 GLRX3 TACSTD2 HSD17B4 GRN MAB21L4 CLC MBOAT7 PCYOX1 PRMT1 EPHX2 FTH1 ACOT9 HSD17B11 RAB21 GDI1 VCP TRIM29 ARF5 C1S AARS1 GALNT1 TPM3 ACTR1A ROCK1 HNRNPK VTN APOC3 RPL18 GLG1 PDIA6 CTNNB1 U2AF2 DNASE1 FBLN1 CEACAM8 PYGB RAC2 VASN LRRFIP1 FKBP1A RPN1 ATP6AP1 IMPA2 SLC25A11 BLVRB SRSF3 S100A6 MMP8 RIGI GALK1 PLEC FBP1 AKR7A2 PRG2 AKR1C2 NDUFS1 VPS28 SORL1 GSPT1 OSTF1 GLOD4 ANXA7 ADIRF ARHGAP9 SMC3 RNH1 LPO NMI XPO1 RPS15A PSMB9 MUC7 MAT2A EIF4H CCDC6 KRT6A HCLS1 HSPH1 LTA4H SPAG6 PSAP SLC25A6 NME2 TBXAS1 PPP2R1A CRIP1 TTR CD44 RBM14 PSMD5 DCTN1 ATP6V1F KLK13 EEF1D PSMB5 CTNND1 PGM1 RSPH4A SQOR CKAP4 LCAT SLC34A2 CES2 ERAP1 C7 PRDX6 MTAP USP14 RAB31 HMOX2 ILF3 DYNC1I2 LSS TIPRL C6 LDHA RPS7 CAPG ERICH3 ABCE1 APEX1 LPGAT1 RPS11 SBDS RPL8 YWHAB MYOF MYDGF KRT15 ATP1A1 UNC13D STXBP2 SPTAN1 ALDH7A1 PSMC2 CPT2 DSTN GNAI2 NHERF1 TJP1 FGB PSMC5 DNAJB11 USO1 RPTN GPI PGAM1 FAM162A QSOX1 GLUL COX5B LCP1 FGR RPL19 HTATIP2 HADH GSDMA SLC25A1 RPS28 CPNE2 RPL18A ATP6V1D RPL35 ABHD14B BPIFA1 GMPPB KRT17 PPP4R1 OAT GOLM1 ARPC4 DHX9 ADGRE5 KCTD12 TXNDC5 SPARCL1 SFXN1 IGLL1 LMAN2 TPI1 CPNE3 SACK1H NT5C2 SF3B3 VAPA ICAM1 RPL6 CXCL17 PAFAH1B1 FCGBP GLIPR2 RPS8 DAG1 EPPK1 HNRNPC ACAT2 MAN2B1 ARG1 TMED9 RBP4 DNPEP HNRNPM APOH ERLIN2 PI3 NASP CACYBP CROCC H1-10 HNRNPUL1 CTNNA1 ALDH3A2 CST2 CDHR3 UBE2N PRTN3 FLNA TOLLIP COXFA4L3 MUC1 NUCLEOLIN SPRR2F TMPO MDH2 GNAQ EIF5 COMT IGFBP7 COPG1 PCBP2 ACSL1 SRSF7 HLA-DRB1 DYNC1LI2 NLRC4 PNP DNAJA1 LRRC26 EFEMP1 GOT1 RAB3D NAPG RPS24 AFM SFTPD AFDN RHCG HADHB RPL7A MGAM NSF PPP6C EHD1 FCN3 SULT2B1 MACROH2A1 ME1 RCSD1 MYCBP CRP PSMD13 PPP1R3D GSTO1 LMNB1 ACTN2 KPNB1 NUMA1 SLPI FGG BZW1 RFLNB ARPC3 EFTUD2 RPL4 CPT1A TBCA RPS12 NUDC

Column: mmc11.xlsx-200622_sputum_proteins-Gene
Caption: Supplemental Table S2
Genes (1969): CYP4F3 ORM1 MIA KLK14 IL18 RALA EIF5 RPLP2 TLN1 CPNE2 NACA RPS29 APOB SIAE EIF3E KRT80 AGR3 DNAJB1 CST4 VPS29 P4HB VTA1 FTL DSTN IL1RN HSPA13 EIF5B TKFC PHB1 PSMA6 SDCBP SCGB2A1 XDH ACP3 SCPEP1 AKR7A2 ITGAX CNDP1 LPO RHCG MFGE8 SLPI TSPAN1 ANP32A CFD MUC16 PGLS CMPK2 CD5L ENPP2 RPS3A ANXA8L1 LMNA GAA TJP1 STT3B PSMD8 DLAT CLPTM1 C4BPA PSMC3 APBB1IP S100P NLRC4 RPL23 LDHA GCA PTPN6 ERLIN2 IFIT3 NPC2 PSMD10 CST2 DCTN2 KRT16 ATP6V1A SH3GL1 MYL2 CDHR3 BPIFB1 ANXA2 RBBP4 RPL27A TMC5 SFXN1 SEPTIN5 MVP GAPVD1 MOGS CTNND1 CA2 PDHB MIEN1 CHCHD3 VSIG10L AQP5 CALML5 PSMC6 VCL YBX1 PSMA3 CHAD RPS25 RAB27B CYSRT1 HIBADH KARS1 SELENOP ANXA3 GART CTSL CTNNB1 QSOX1 ERH COPA CNN3 FMNL1 ACSL3 SMC1A DCTN1 PSMD14 RPL31 EPS8L2 GAPDH DBNL DDX39B PLXDC2 DDX17 ANXA1 AK1 PLP2 HSP90AB1 ARL6IP5 PLS1 CYC1 FLOT1 LASP1 DDI2 B3GNT7 PSMD9 RAB7A PTPA SERPINB2 MMP10 DTYMK RER1 CST6 ARHGDIA MAPK1 LSM8 NOP58 SORL1 KLKB1 MYH1 FGR EIF3B HSD17B11 TIPE2 SUB1 CMAS AHNAK CPE CD74 PGRMC2 SLC2A1 RTN3 UGGT1 A2ML1 CFB HMGN2 MDH2 SNX2 SPATA18 PEA15 H1-4 LGALSL ME2 GFPT1 QPCT TUFT1 GPC4 NDUFAB1 SLC44A4 SPRR2F SYPL1 GLUD1 MAP2K1 RAD23B PRMT1 EEF1G PLA2G2A VDAC2 SERPINF1 SACM1L PLEKHO2 RNASE7 HSPA4 RPL35 G6PD TPM4 MAP2K3 SCGB1A1 FAM3B HDLBP DNAJC3 OXCT1 BPIFA2 RPL13A CORO1C ARPC1A BDH1 DDX5 FAM120A PGLYRP1 CLTB GNG12 ASS1 ARL3 SHMT1 ITIH2 HINT1 HNRNPR S100A9 MYO1C CAP1 RPL36 RAB5A PGAM1 CLCA4 KRT4 TMPRSS11B PFDN2 NAP1L4 LGALS9 TGM3 CD177 NAPA DNPEP CA1 RPL17 CYP2S1 PPP4R1 STK10 RARRES1 BTD SERPINA7 IL6ST MLEC HNRNPA3 ARHGAP18 SCFD1 MARS1 SYNGR2 PEAK3 CAMK2D ANP32E MDH1 TST PON1 SPTBN2 ABCD3 VDAC3 PACSIN2 MYO1F IL36G OLA1 ANPEP RAB5C ACADVL HSD17B8 APEH HSDL2 C7 ACAP2 SKAP2 PRG2 DHRS7 ITIH1 AGR2 PLAA HNRNPH3 SERPINF2 CRABP2 TGM1 ERLIN1 PSMB7 FEN1 UQCRC1 HEBP2 MTAP FSTL1 PKM ACO1 OPRPN S100A12 C3 CRYM NDUFB9 HSPA2 NDUFS1 MSN MUC5B IDE USP9X EXOC4 DOK3 APOH DARS1 CHMP4B SPACA9 ECI1 KTN1 SOD2 ALDH7A1 KRT76 LSR PDIA4 PDGFC ITIH3 RAP1GDS1 ACTA1 HNRNPM C8A SRSF2 EPHA2 SORD EIF2S3 PARK7 TPPP3 SERPINA4 RPL3 RTN4 PROM1 CD9 CHI3L1 LPCAT2 CA4 GSTK1 ARL8B SERPINA6 S100A11 APCS TTR NSDHL MAT2A CEACAM5 CCT8 CTSD MUC5AC TMSB10 VSNL1 SQSTM1 MARCKS SNU13 CHP1 ACLY GNG5 EPPK1 ELOB FLG TPRG1 RAB21 GLOD4 ALDH1A1 WDR1 ATP5F1C HSPA8 SH3BGRL BPIFA1 RAB35 GOT2 MGLL GLUL FETUB EPRS1 LYN PSMD12 RPS24 EIF2AK2 CKAP4 IL16 VWF LACRT ADH5 CCT7 WFDC2 ISOC1 CPD DYNC1H1 RPS7 PSME2 MAPK3 COL6A3 GSTO1 C1QA EIF6 SPCS3 TCIRG1 HEBP1 GNA15 SBDS APEX1 IGFALS AKR1A1 AKR1B10 ACTL6A SACK1H SULT2B1 PRKAA1 PGD GNAQ B2M PEPD SRSF1 TAGLN2 PSMD5 PSME1 CNP GUK1 NT5C3A HMGB1 SAR1A APOA4 PRG3 RCSD1 FAM3C APOC1 NUMA1 CD44 CTSG NDUFA13 PRDX2 SQOR SLC25A24 GBA1 SDCBP2 CAB39 TP53I3 ADH7 RPS6 SLC25A3 KRT84 APOC2 CD59 SYNCRIP DNAJA2 COPB1 DHCR7 DPYSL2 PFKL SNX9 CSTA TUBA1C PSMB9 RPL18 GNS TACSTD2 MYH9 ALDH2 BCHE GALNT3 HSPA4L PSAP HSPB1 TSN LAMC1 TSG101 RNASET2 NRBP1 GM2A PTX3 RSPH9 NUCB2 HK3 STATH WASF2 F11R SERPINI1 EML2 HADHB UFC1 SDF4 PRKCSH DHX15 SURF4 CA6 ABI1 PAFAH1B3 COL1A1 MAB21L4 CR1 NDUFA10 PLOD1 SAA1 KRT9 AP1M1 ACTN3 LCAT DLG1 CNN2 ST6GAL1 LYPLA1 GNB4 RPS19 MGAT1 PI3 SERPINC1 PFN1 PLBD1 NDRG1 CIB1 C1QB SDR16C5 RRBP1 IDI1 H1-2 ST6GALNAC1 NAPG EIF3F DNASE1 EIF4A2 AHCY PSMB3 SERPINB6 ALAD CPNE1 MYDGF NIBAN1 ERP44 COL6A1 ARPC5L MGST1 HMGB2 NUCB1 PTBP1 RPS2 CRYBG1 SPRR2D CSTB DPP4 GMPPB RIGI ATP5ME HSPE1 ICAM1 RBP4 PSMA2 DYNC1I2 CCT5 HSPG2 CRYAB NT5C2 EVI2B ALDH3B1 GET3 VASN CCT6A DNAJA1 ALCAM SNAP23 PODXL USP5 RBBP9 YWHAB PREP C5 COX7A2 PPA2 EVPL RPN1 CS PNP GSR ALDH16A1 CRNN MUC4 ITGAM ATP2A2 VPS37B LCN2 PITPNB F11 DPP3 MNDA TMCO1 RAB18 ARHGEF1 ACTN4 SLC44A2 MUC7 CLTC UQCRB ADK RHOA NPEPPS LGALS3 GPLD1 IFIT1 APOD SLC25A11 GSPT1 DLD AIFM1 KRT5 STK24 C9 RAC1 TUBB TBCA RARS1 RPL18A PAK2 BIN2 RPL10 PSPC1 NAGK HSD17B10 PLCG2 RPL7 PRKACA UBE2N RPL8 AP1B1 CSNK2B CRIP1 ATP5MG CXCL6 RAB2A MAL2 GNA11 EMC2 CYCS NCF4 RPS3 ATP6AP1 IMPA1 FKBP5 RPS28 OGDH UBA2 SHMT2 TMT1A FTH1 CPN2 TBXAS1 CD14 CYBA COXFA4 GSDMA TUBA4A SELL HSD17B4 MCU KRT78 MUC2 AGA NUDT21 IDH2 CES2 FLNB PSMD4 C6orf58 ADRM1 SH3BGRL2 OAS2 PRKAR2A XPNPEP1 EIF4G1 ILF3 IFI35 UBE2K XRCC6 DDX6 STAT1 HNRNPUL1 RALY HTATIP2 CYBB ARF4 SLC34A2 IPO7 EEF1D IDH1 SUCLG1 RAB14 TWF1 PRXL2A DPM3 PLA2G4B ZNF185 TXNDC12 CBX3 FDPS C4A TOR1A PHB2 IMPDH1 LCN15 METAP1 UBE2M TMPO AHSG C6 PDIA6 PPP1CA TRIM21 TIMP2 ADGRG6 MUC13 LRPPRC RAB10 ARF5 BSG SRPRA RPS20 DDOST PDCD6IP IMPDH2 RPL32 TMEM33 IGFBP2 ATP6V1B2 MPDU1 SEC61B SEC11A ATM VTN MAP1S CRISP3 EFHD2 RPLP0 CNOT12 PDCD10 COPG1 SARS1 KPNB1 NANS AFDN ATP11B PGLYRP2 SUCLG2 CFHR5 CALML3 STAT3 CBR1 MYO1G SEPTIN2 TUBB6 PRB2 IGLL1 PSMA4 MBOAT7 TRIM25 SCIN CAT HNRNPUL2 NCF2 PSMB5 FCGBP SPTLC1 TXNRD1 AMPD3 DCTN3 PRKCD GNPTG SELENBP1 SAMHD1 HNRNPD IQGAP1 CYFIP1 RPS6KA1 NCCRP1 CXCL1 MAPRE1 KRT85 ACTN1 SAA2 SAR1B LTA4H SUCLA2 C1R PTMA UQCRC2 GSS ATP6V1D TMC4 RCC2 VPS4B ZG16B ACADM RNASE3 IGFBP7 UCHL5 BST1 GOLM1 DAD1 GBP1 C6orf132 WARS1 TRIM16 BTN1A1 PSAT1 RNH1 SIRPA YWHAZ CNDP2 ALPL RPSA HNRNPA1 SPTA1 OAF COX5A GANAB PROS1 BLMH RCN1 COPB2 KRT15 KRT17 S100A4 RAP1A GALK1 RAN ECHS1 TM9SF3 TM9SF4 HM13 PRSS27 PPP2R2A MAPK14 DGKA PLS3 HK2 TJP2 RPS8 STOM PPP1R7 LRG1 S100A6 DLST TNPO1 PLIN2 COXFA4L3 RUVBL2 EIF4G2 ZYX NDUFA8 HFE PPIA IL36RN IVL RAB27A TTLL12 CACYBP KLK11 PITPNA ACOT13 CTSC ATP6V0A1 NRP1 HCK ARG1 CCT4 CD55 UPF1 RFLNB VSIG8 ILF2 BASP1 GPD2 MMP9 GNAI2 HNRNPL SERPING1 S100A14 KHSRP OAS3 SCP2 LAP3 TKT DOCK2 ACAA1 EIF3A A1BG PRDX3 TPM3 SPINT2 PAM GRN STX12 CSK LYPD3 RPL35A LXN PCOLCE HNRNPA2B1 FKBP4 DDB1 FRZB KPRP SERPINB10 RPL28 ACTR2 MYO6 MYO1D CTSS CASP1 DHRS9 PML CTNNA1 PRR27 IARS2 ADH1C LMAN1 PSMA5 LCN1 KLK1 GALNT7 HSPA9 TPP1 ARFIP1 TMPRSS11D TOR1AIP1 TGOLN2 MPO AP2M1 LSM3 EFHC1 SEC23B RPS15A NUCLEOLIN FBP1 PRDX1 ALDH4A1 SPINK5 HADH CAPZA2 APOA2 NDUFV1 CFI ATP6V1F ACOT9 RNPEP MRC1 DDAH2 NMI CLC ANXA4 LBR GPX1 LPL ANXA7 HNRNPH2 SRSF7 PRELP TCP1 SPTB RAP2B PLEK HSPD1 JUP CTSH NAPRT SCGB3A1 CST3 RPL23A AIF1L PSMB4 SERPINB3 TRIP10 PPP1R3D PPCS MUC1 ITGB2 SMR3B ATP6V1H RACK1 COPS4 PIN1 FGB DDAH1 CAST IFI30 TMED9 GRB2 TNC CLEC3B RSPH1 BAG3 PRCP MAT2B ANXA11 TMEM109 ANP32B PYCARD BPIFB4 UBE2L3 PKP3 TRIM28 AK3 RPS5 AGL GC EIF3I ADD1 SFN HCLS1 RAB31 H1-10 EEF2 EFEMP1 PRSS8 COX4I1 TARS1 ALB NQO2 CCT3 MARCO FUCA1 HAGH ALOX15 KRT24 PITHD1 API5 GP2 DTX3L CPN1 HP PPL COASY TF PLTP REEP5 VPS28 STXBP2 DNM2 SH3GLB2 CANT1 PADI4 HNRNPK PADI2 ATP6V0D1 PSMD3 S100A7 APOE BID LUM CTSB ACSL1 NUDC RAB1A S100A2 LRRC26 PSMC4 ST3GAL1 NBEAL2 FKBP1A RPTN KRT18 HABP2 OSTF1 STOML2 ABLIM1 CALU VNN2 HIBCH GNG2 FARSB FBLN1 PCMT1 ARCN1 CUL3 ERO1A CFP GRHPR ELANE ARHGAP9 PLG PYGL LSM6 KCTD12 ATP6AP2 AGT AP3B1 AIMP1 UNC45A CAPN1 SCEL FUBP1 ACO2 RPS10 C4BPB CCL28 LANCL1 CTTN EIF3M MYH2 CKB EIF3K ATP5PD GIMAP4 DYNC1LI2 ACSS2 MYL11 RPS18 CFHR1 PRSS57 YARS1 TECR RPL4 GALNT6 APOL1 C1QC ITLN1 DYNLL1 DNAJC13 PCK2 DMKN MYBPC1 AARS1 ETF1 NDUFS3 NIBAN2 SPRR1A SFRP1 PRTN3 SERPINA3 EPX FAM3D ADD3 TOP1 AHNAK2 CCAR2 CARHSP1 ATP5F1A HEXB MSMB H1-5 KRT31 NAGLU RP2 SPCS2 IMPA2 TMOD3 U2AF2 SH3BGRL3 FCN1 ABHD14B CETN2 EIF4A1 SLC25A1 ARHGAP4 NHERF1 EIF2S2 CRIP2 PDHA1 MTCH2 ERP29 CLIC3 RPL10A ECH1 TMX4 STT3A SLC3A2 IFI16 PSMD1 PFKP XPO1 RPL27 LDLRAD1 ALOX5AP FABP5 ACAT2 B4GALT1 PSMA1 ENDOU SPAG6 EIF5A ASAH1 ACTN2 SAA4 PARVG ELOC EWSR1 S100A16 CEACAM8 EPS8L1 GARS1 RPLP1 COPZ1 DECR1 TRAP1 SERPINB5 TGFBI VARS1 KRT6C DCD ACTBL2 KHDRBS1 PA2G4 AZGP1 NQO1 TMED2 EHD1 CDH5 RNASE4 OAT LAMP2 CIMAP1B MPST UBA1 PPP1R13L MVK PMVK GOT1 CGREF1 BAX DCXR PFKFB2 QARS1 SAMD9 KRT3 PKP1 CFL1 ARF6 ISG15 CTSZ YWHAQ NIPSNAP3A NME2 ISLR SND1 SNX3 SEC31A LPGAT1 FERMT3 RPL12 TFF3 C1S HNRNPF PSMC1 ARRB2 MICAL1 VAT1 USP7 PRKDC TYMP MYL6 PGM2 CBR3 COTL1 ELMO1 SCCPDH GLO1 SF3B1 RPL22 RPL30 APOM DHX9 PGRMC1 GIPC1 LRRC59 MTHFD1 CLIP1 SEC24C SF3B3 GNB2 FLG2 ARHGAP45 VPS35 MX2 MYCBP KIF5B UNC13D CRP HSD17B12 ARL1 MT-CO2 PCNA ATP6V1G1 STAT6 COMT CAND1 TMED10 PEBP1 H6PD PTPN1 RPS17 HADHA GALNT1 POF1B ESYT2 GPX3 ADIRF AP3D1 UBE2L6 PPP6C ESD HEXA LAMTOR3 OLFM4 GMFG AKR1C2 ABCE1 NOP56 PIP SERPINB4 F9 MOSPD2 KRT36 PPP3R1 RPS14 CTSA ATP5F1B PLIN3 ATL3 PSMD13 RNASE2 LYZ VAV1 BPIFB2 SRP14 RTRAF TXN GNB1 TXNDC17 SDHA F5 RND3 DHRS1 CCT2 SRP9 CFHR2 RAB25 BPGM IGF2R GFUS OS9 S100A10 BZW1 EPHX2 PSMB6 ATP1A1 SEPTIN9 CAPS HNRNPAB FAM162A EIF4A3 KLK7 TXNL1 AGRN GALNT4 FNTA RANBP1 HNRNPU FN1 GGH G3BP1 GRK6 ATRN DNM1L EIF3D IDH3A MX1 FASN PVR PSMD2 VAPA ALOX12 CSNK1A1 SSR1 DSP FURIN SEPTIN7 PFN2 CORO1A DBI CST1 SERPINB9 BPI GPRC5B C8B STX7 SOD3 PTPRJ POR SFTPB ATP6V1E1 TGM2 CSE1L ACTR1A SPP1 TES CLIC1 CKM BANF1 HBD SEC23A KLK10 SDHB RPL15 DAG1 HRG ANXA6 FSCN1 HYOU1 FUCA2 ADGRG3 CPT1A CHID1 FCER1G MGAM HPX CDH1 SRSF3 RPS16 EZR ME1 GNA14 SNRPA CPQ PGM1 SNX6 EPHX1 HTRA1 GLG1 CLU RNASE1 KPNA3 TFG CCDC6 BLVRB PSMD7 HARS1 ETFB PFKM LMNB2 HLA-DRB1 ATP1B1 RAB6A VPS26A ANXA8 ORM2 HRNR HSPA5 EFTUD2 LETM1 CFH MVD GCNT3 SMCHD1 EHD4 JCHAIN TOP2B BPNT1 RAB8B NNT KRAS TFRC SLK LTF GBP6 SNRPD1 NUDT5 MYOF UGP2 TPM1 MYH14 ILK RAB32 HGFAC NPM1 LPA UPP1 MGP NCF1 BCAP31 SSBP1 ECM1 DPM1 TMED7 RPL6 SPRR1B RAB11FIP1 ENO1 FLII CTBS NFKB1 INPP5D TPI1 DNASE2 LRRFIP1 GLRX RBM14 VCP ATP5F1D PCBP2 CYRIB KRT7 LAMTOR1 TMEM43 COX5B RPS4X SERPINB1 VASP ARAP1 CYFIP2 CPT2 ANKRD22 UBR4 MTPN XRCC5 LCP2 ANG TMX1 YWHAH CAPG SMC3 SLC4A1 ACAA2 TM9SF2 KRT19 OSBP PTGDS ELAVL1 ERICH3 DDX3X GUSB TSNAX TWF2 HSPB8 VMO1 CEACAM6 HPR UQCRH KRT6A LMAN2 RAB5B TIMP1 OAS1 DSG1 CDA NADK IFIT2 LY6D ALDOC DIAPH1 LMNB1 PPP2R1A LSS DERA PRDX5 ANXA9 TNFSF13 RPL24 TUFM PDIA3 PSMC5 CLINT1 RPN2 EIF2S1 ATG3 THEMIS2 SCGB1D1 C2 NAP1L1 RPL5 USP14 PEF1 KRT14 COPE TFF1 SCGB3A2 NONO NDUFA9 ATP5MF MACROH2A1 TPP2 SRI LCP1 AGPS PDLIM1 APOBR PDLIM2 COL6A2 ARPC3 SLC25A5 MAGT1 FCN3 CD47 TAPBP ARPC5 CD63 UBE2I PACRG SUGT1 NME1 HNRNPH1 VIM FH MAN2A1 PADI1 MAN1A1 SPARCL1 RPS11 STIP1 CHIT1 KRT6B C1orf116 PYGB SEPTIN8 ARPC1B PSMD6 ARHGEF10L CDC37 CUTA SSR4 BRK1 ASPH CDC50A AMBP KLK13 CYB5R1 GCLC GNAI3 FLNA LGALS1 ADGRE5 ETFA PPP1CB PSMB2 KRT23 KRT10 HPRT1 NIT2 CAPNS2 RPS13 PGK1 FES PPIB RPA3 RPL11 CORO1B RTCB GLTP MATR3 UFL1 STRN APAF1 ADSS2 EIF4H TMPRSS11E ARHGAP1 PTGR1 FLOT2 SFPQ TMSB4X MLF1 ATP5PB ETHE1 PRPSAP1 F13B TARDBP GNPDA1 TOLLIP HMGCS1 ESRP1 GMPPA TAX1BP3 PLSCR1 DNAH5 CORO7 SERPINB13 GALE KRT1 KRT13 C1orf87 CROCC RBM39 PRPF8 PLCD1 HSP90AA1 UCHL3 ATP5PF ACTR3 SOD1 MMP8 APOL2 NAPSA COX6B1 IST1 AHSA1 ABRACL YKT6 ATG7 GDI2 FOLR1 SEC13 AP3M1 TBCB RPL7A CMPK1 HSP90B1 PRKAR1A NIT1 OTUB1 PRDX4 F2 PDCD6 GDPD3 C8G TCN1 PRR4 GGCT AZU1 TEKT1 RUVBL1 ICAM3 NSF ATIC CEACAM7 SEC22B ASL RDX NT5E SERPINA10 CANX CYB5R3 TOMM70 CLIC6 NAMPT LYPLA2 AP2A1 DMBT1 LAMP1 C1RL PPA1 ACAP1 SNRPD2 ACOX1 MSLN LMO7 TRIM29 CRYBG2 AFG3L2 PDXK APRT HLA-DRA ACAT1 TIPRL BAIAP2 ADSL USO1 AP2B1 RPL14 MEMO1 IPO5 TTN THBS1 STEAP4 NUTF2 ISG20 PSMB1 GDI1 PTGES3 EIF3G COPS3 TPT1 RPL21 LILRA3 TOM1 BICDL2 CAMP FMOD DUOX1 RHOG GPI FABP3 CPNE3 GYG1 SKP1 SUN2 CYB5A MYO18A YOD1 RSPH4A OXSR1 IL36A IQGAP2 VDAC1 TAP1 SYK FGA F12 STX3 TSTD1 GNAS ALOX5 SBSN TMEM63A NCSTN DUSP3 GLRX3 PSCA UGDH RPL13 A2M MDK PAFAH1B2 KRT8 TPD52L2 PCBD1 CALR MYL1 CPPED1 IARS1 HDGF UBA6 SERPINB8 PLEC DEK ESYT1 NDUFB10 CEACAM1 CAPNS1 RPL19 FBLN5 LDHB ERAP1 TALDO1 IMMT CDC42 SPTBN1 PCYOX1 DSC2 PABPC1 STRAP KCNAB2 ALDH3A1 MAP4 GSN SERPIND1 ARHGDIB RPS23 APOC3 EEF1B2 HBB PSMD11 GMDS PRPF19 ARPC2 PSMC2 TXNDC5 SLC25A6 PPM1B F13A1 ROCK1 FCAR KNG1 FGG SFTPD PSMB8 KLK12 AP1G1 MANF HP1BP3 HSPH1 PSME3 AK2 ALDH3A2 CAPN2 SSB GMIP LSP1 GYS1 DDX1 HK1 PIGR CPB2 BST2 RETN KRT2 PDLIM5 PYGM PHGDH RPS9 CRLF3 ATP5PO PAICS S100A8 DAZAP1 DNAJB11 VNN1 SERBP1 DPP7 ARPC4 EIF3L GSTP1 HMOX2 CXCL17 MAOA CAPN5 ALDOA MYH7 MAN2B1 SPTAN1 CAPZA1 ALDH9A1 SPRR3 C1QBP ATP2A3 HOPX HNRNPC CHI3L2 NASP ANXA5 BUB3 RAB3D NCKAP1L H1-0 YWHAG PTPRC NDRG2 FAH APOA1 CSRP1 APMAP MMAB TMEM40 LARS1 PZP STK4 YWHAE CES1 GBE1 NARS1 CFAP20 CD163 EEA1 GPX4 NSFL1C KRT33B PCBP1 AFM BPIFB3 LBP NCKAP1 SPINT1 RPS12 CAPZB DSG3 CP C16orf89 RAC2 BLVRA LGALS3BP ITIH4 DYSF SERPINA1 PRDX6 ERMP1 PSMA7 CST5 RAB8A PAFAH1B1 SNRPD3 RPS21 F10 GLIPR2

Column: mmc3.xlsx-210415_plasma_proteins-Gene
Caption: Supplemental Table S3
Genes (43): ITIH2 GRN OAF GPLD1 C16orf96 LBP CD14 FBLN5 AFM SHBG MGAT1 NUGGC KANSL3 SERPIND1 APOC1 RNASE1 HAMP SAA1 PSMA3 HRG SERPINA10 GOLM1 PGLYRP2 SAA2 HTRA1 S100A8 RBP4 FGL1 THBS1 PF4 ANG HYOU1 SERPINA4 FN1 VCAM1 MGP WARS1 TTR CAMP LTA4H CDH13 PPBP LCP1
